Paper: PMC9247199
Source: Rummagene, which extracts columns of genes from supplementary tables. Genes are given as human symbols even where the study used another organism, and not in the table's order.

Column: fcimb-12-926348.nxml--characteristic
Caption: factors. GIMAP4, DYNC2I2, EFEMP2, FGF13-AS1, and GIMAP1 showed significant prognostic values, as shown in **Table 2**  The significantly prognostic genes revealed by univariate and multivariate Cox proportional hazards regression analysisHREFEMP2GIMAP4DYNC2I2ITM2AGIMAP7FGF13-AS1H1-3LTAGIMAP1GIMAP5
Genes (10): DYNC2I2 EFEMP2 GIMAP1 GIMAP4 GIMAP5 GIMAP7 H1-3 HR ITM2A LTA
